Gene lists read by software from the paper's tables and supplementary files (Rummagene). Names were converted to human gene symbols, whatever the organism studied; row order is not kept.

Genes (5): FLCN, FNIP1, FNIP2, TSC1, TSC2
Column: Data_Sheet_1.docx-1-Gene
Caption: al., 2016, we detected a novel large deletion spanning exons 10–14 in the proband (**Supplementary Figure 1**)  Click here for additional data file

Paper: PMC8078137
